Paper: PMC13550185
Gene lists read by software from the paper's tables and supplementary files (Rummagene). Names were converted to human gene symbols, whatever the organism studied; row order is not kept.

Column: SupplementaryFile2.xlsx-Suppl_Table_2-Unnamed_2; SupplementaryFile2.xlsx-Suppl_Table_4-Unnamed_0
Genes (89): A4GNT ACTB AGA B2M B3GLCT B3GNT2 B3GNT3 B3GNT4 B3GNT8 B4GALT1 B4GALT2 B4GALT3 B4GALT5 C1GALT1 C1GALT1C1 EDEM1 EDEM2 EDEM3 FUCA1 FUCA2 FUT8 GALNT1 GALNT10 GALNT11 GALNT12 GALNT13 GALNT14 GALNT16 GALNT2 GALNT3 GALNT4 GALNT6 GALNT7 GALNT8 GALNT9 GALNTL5 GALNTL6 GANAB GAPDH GCNT1 GCNT3 GCNT4 GLB1 GNPTAB GNPTG HEXA HEXB HPRT1 MAN1A1 MAN1A2 MAN1B1 MAN1C1 MAN2A1 MAN2A2 MAN2B1 MANBA MGAT1 MGAT2 MGAT3 MGAT4A MGAT4B MGAT4C MGAT5 MGAT5B MOGS NAGPA NEU1 NEU2 NEU3 NEU4 OGT POFUT1 POFUT2 POFUT4 POMGNT1 POMT1 POMT2 PRKCSH RPLP0 ST3GAL1 ST3GAL2 ST6GAL1 ST6GALNAC1 ST8SIA2 ST8SIA3 ST8SIA4 ST8SIA6 UGGT1 UGGT2

Column: SupplementaryFile2.xlsx-Suppl_Table_5-Unnamed_1
Genes (8): A4GNT GALNT3 GALNT8 GAPDH MAN1C1 MGAT5B NEU2 ST6GAL1

Column: SupplementaryFile2.xlsx-Suppl_Table_6-Unnamed_2
Genes (13): A4GNT GALNT12 GALNT3 GALNT8 MAN1C1 MAN2A1 MGAT3 MGAT4A MGAT5B NEU2 ST6GAL1 ST8SIA2 ST8SIA4
